Gene lists read by software from the paper's tables and supplementary files (Rummagene). Names were converted to human gene symbols, whatever the organism studied; row order is not kept.

Genes (285): AARSD1 ABCG1 ACOX2 ADAT1 ADCY2 AFF3 AKT3 ALX1 AMPH ANK2 ANKHD1 ANXA10 AP1G1 AP4S1 ARPP19 ATOSA BANK1 BANP BCO2 BECN1 BEGAIN BRCA1 BRD1 BRINP1 BRPF3 BRSK1 C18orf63 C7orf25 C8orf34 CA5B CACNA2D1 CACNA2D3 CALCA CAMK2D CAP1 CBR4 CCDC149 CCDC91 CCNDBP1 CDH1 CDH10 CDH18 CDH4 CDH6 CDH9 CDK10 CEP43 CFAP90 CHID1 CHMP1A CHORDC1 CHST6 CHTF8 CNR2 CNTD1 COMMD2 CORIN CP CPNE7 CPPED1 CSMD1 CSMD3 CTSC CYB5A CYTH3 CYTL1 DAAM2 DAGLB DBNDD1 DCN DDX60 DEF8 DIXDC1 DLAT DLK1 DNAJC2 DPEP1 DPH6 DPH7 DPYD DRC4 DSCAM EGLN3 EIPR1 ELOA EPYC ERC2 EVC2 FADD FADS6 FAM107A FAM3D FANCA FAT3 FBXO15 FDXR FERRY3 FGF23 FGF6 FUCA1 G6PC1 GABARAPL2 GALE GPC5 GRHL3 GRIN2C GRM5 GYG1 HAS3 HBEGF HECTD1 HMGCL HNF4G HPS3 HSPA12A IFI35 IGF2 IL18 IL22RA1 INPP4B INS JAKMIP1 KARS1 KCNB1 KCNIP4 KCNJ6 KCNT2 KCTD6 KDELR2 KERA KIF26B KLF6 LCORL LHFPL5 LONRF1 LRTM1 LUM LYPLA2 MAFK MAPK13 MAPK14 MARF1 MC1R METTL25 MFSD2A MGAT4C MPP2 MRPL32 MRPL41 MRPS18A MTA3 MYH11 MYO5A NBR1 NCAPG NDE1 NDUFA9 NINJ1 NIP7 NIPAL3 NKX2-1 NKX2-8 NOX4 NTN4 OTOP2 OTOP3 PAICS PCDH17 PDE10A PDE3B PDF PDHB PFDN1 PFN2 PHACTR3 PHF2 PHLPP2 PICALM PIH1D2 PIM1 PITHD1 PLOD2 PLSCR1 PLXDC2 PMPCB PNPLA7 PPAT PPFIA1 PPFIA2 PPT1 PSMA2 PSMC2 PSMD14 PSME3 PSMG3 PTGES3L PTS PXK RAB38 RAC1 RALA RASSF9 RCAN3 RELN RLIG1 RNASET2 RND2 RNF13 RPL11 RPL12 RPL27 RSPH9 RUNDC1 SATB1 SDHD SEMA3C SETD5 SH3RF1 SLC26A5 SLC26A8 SLC36A4 SLC4A10 SLC4A9 SLC67A1 SLC7A5 SLIT2 SNTB2 SNTG1 SOCS5 SORBS2 SPIRE2 SRBD1 SRPK1 ST3GAL1 STK32B STRN3 STX18 SUGCT SUSD3 SYTL2 TAFA5 TANGO6 TARP TAS2R4 TAT TBC1D1 TBC1D22B TBC1D30 TBR1 TCF25 TERF2 TERF2IP TEX12 TFF2 TIMM21 TM4SF18 TMED6 TMEM132C TMEM184A TMEM231 TMTC2 TMX3 TRAPPC12 TSNARE1 TSPAN4 TTC7A TUBB3 TYR UBE2E2 UBE2F UNC5C USH1G UTP4 VAT1 VEGFA VPS25 VPS41 VPS9D1 WARS1 WDR25 WWTR1 YAE1 ZNF148 ZNF276 ZNFX1
Column: 12864_2024_10185_MOESM2_ESM.xlsx-Table_S2-Unnamed_5

Genes (237): AARSD1 ABCB1 ABCC1 ABCC6 ABCG1 ABCG5 ABCG8 AFF3 AGPAT4 AHCY AKAP6 AMY2A ANK2 ANXA10 AP1G1 ARFGEF2 ARHGAP5 ASB2 ASIP ATPAF1 ATXN1L AVL9 BABAM2 BANP BECN1 BICRAL BMP7 BRCA1 BRSK1 BTBD9 C18orf63 CA5B CACNA2D3 CADPS2 CALM2 CAMKMT CBR4 CCNG1 CCP110 CDH2 CDK10 CEP20 CHMP1A CHST9 CNTD1 COMMD2 COQ7 COX7A2L CPPED1 CSE1L CSMD1 CTDSPL2 CYB5A DAAM2 DBNDD1 DCP1A DDX24 DDX60 DEF8 DGKB DHODH DHX38 DMD DNAH8 DPYD DRC4 DYNC2LI1 DYNLRB1 DYTN EDN3 EFCAB14 EIF3J EML4 EML5 ERC2 EXO1 EZH1 FAM135B FAM237A FANCA FASTKD2 FGD6 FOSL2 FOXN3 FSIP1 G6PC1 GALC GDE1 GLO1 GLP1R GMPS GNPTG GOLM2 GPATCH2 GPC5 GPR65 GRHL3 GRIN2A GRM5 GRM8 GSPT2 HHAT HMMR HPGD IFI35 IL1RAPL1 IST1 JAG2 KBTBD2 KCNAB1 KCNG3 KCNK10 KCNK16 KCNK17 KCNQ3 KCTD8 KIF6 LMBR1 LONRF1 LRFN2 LRPPRC LRRC41 LSM5 MAP1LC3A MAP3K4 MAP7D2 MARF1 MC1R MDH1B MIGA1 MKNK1 MMP24 MNX1 MOB3C MOCS1 MTA3 MYH11 NCAPG NDE1 NDUFA9 NEXN NIPAL3 NOM1 NR2C1 NSUN4 NTNG1 NUBPL NUDCD2 PAICS PCDH17 PDE1C PDPK1 PFN2 PHF20L1 PKDCC PLXDC2 PMEPA1 PPAT PPP1CB PPP4R4 PRKCE PRPH2 PSMD7 PSME3 PTGES3L PTP4A3 PTPN21 RAD54L RAE1 RAMP2 RBKS RCAN3 RHOQ RND2 RNF13 RPL27 RUNDC1 RUNDC3B SATB1 SEL1L SERTAD4 SH3RF1 SHISA9 SLC25A40 SLC4A1AP SLIT2 SNX29 SOCS5 SORCS2 SPATA7 SPG11 SPIRE2 SPO11 SRBD1 SSR3 STON2 SUPT7L SYPL1 TAB3 TAS2R4 TBC1D1 TBCC TBX20 TBX5 TCF25 THADA THBS1 TKT TMC5 TMC7 TMEM71 TOLLIP TOX2 TRERF1 TSNARE1 TSR3 TTC7A TTC7B TTC8 TUBB3 UBE2E2 UBE2I UBR2 UQCRHL UROC1 USP33 VAT1 VIT VPS25 VPS9D1 WWP2 WWTR1 ZC3H14 ZFHX3 ZFP36L2 ZNF276 ZNF821
Column: 12864_2024_10185_MOESM2_ESM.xlsx-Table_S3-Unnamed_5

Genes (449): AARSD1 ABCB1 ABCC1 ABCC6 ABCG1 ABCG5 ABCG8 ACOX2 ADAT1 ADCY2 AFF3 AGPAT4 AHCY AKAP6 AKT3 ALX1 AMPH AMY2A ANK2 ANKHD1 ANXA10 AP1G1 AP4S1 ARFGEF2 ARHGAP5 ARPP19 ASB2 ASIP ATOSA ATPAF1 ATXN1L AVL9 BABAM2 BANK1 BANP BCO2 BECN1 BEGAIN BICRAL BMP7 BRCA1 BRD1 BRINP1 BRPF3 BRSK1 BTBD9 C18orf63 C7orf25 C8orf34 CA5B CACNA2D1 CACNA2D3 CADPS2 CALCA CALM2 CAMK2D CAMKMT CAP1 CBR4 CCDC149 CCDC91 CCNDBP1 CCNG1 CCP110 CDH1 CDH10 CDH18 CDH2 CDH4 CDH6 CDH9 CDK10 CEP20 CEP43 CFAP90 CHID1 CHMP1A CHORDC1 CHST6 CHST9 CHTF8 CNR2 CNTD1 COMMD2 COQ7 CORIN COX7A2L CP CPNE7 CPPED1 CSE1L CSMD1 CSMD3 CTDSPL2 CTSC CYB5A CYTH3 CYTL1 DAAM2 DAGLB DBNDD1 DCN DCP1A DDX24 DDX60 DEF8 DGKB DHODH DHX38 DIXDC1 DLAT DLK1 DMD DNAH8 DNAJC2 DPEP1 DPH6 DPH7 DPYD DRC4 DSCAM DYNC2LI1 DYNLRB1 DYTN EDN3 EFCAB14 EGLN3 EIF3J EIPR1 ELOA EML4 EML5 EPYC ERC2 EVC2 EXO1 EZH1 FADD FADS6 FAM107A FAM135B FAM237A FAM3D FANCA FASTKD2 FAT3 FBXO15 FDXR FERRY3 FGD6 FGF23 FGF6 FOSL2 FOXN3 FSIP1 FUCA1 G6PC1 GABARAPL2 GALC GALE GDE1 GLO1 GLP1R GMPS GNPTG GOLM2 GPATCH2 GPC5 GPR65 GRHL3 GRIN2A GRIN2C GRM5 GRM8 GSPT2 GYG1 HAS3 HBEGF HECTD1 HHAT HMGCL HMMR HNF4G HPGD HPS3 HSPA12A IFI35 IGF2 IL18 IL1RAPL1 IL22RA1 INPP4B INS IST1 JAG2 JAKMIP1 KARS1 KBTBD2 KCNAB1 KCNB1 KCNG3 KCNIP4 KCNJ6 KCNK10 KCNK16 KCNK17 KCNQ3 KCNT2 KCTD6 KCTD8 KDELR2 KERA KIF26B KIF6 KLF6 LCORL LHFPL5 LMBR1 LONRF1 LRFN2 LRPPRC LRRC41 LRTM1 LSM5 LUM LYPLA2 MAFK MAP1LC3A MAP3K4 MAP7D2 MAPK13 MAPK14 MARF1 MC1R MDH1B METTL25 MFSD2A MGAT4C MIGA1 MKNK1 MMP24 MNX1 MOB3C MOCS1 MPP2 MRPL32 MRPL41 MRPS18A MTA3 MYH11 MYO5A NBR1 NCAPG NDE1 NDUFA9 NEXN NINJ1 NIP7 NIPAL3 NKX2-1 NKX2-8 NOM1 NOX4 NR2C1 NSUN4 NTN4 NTNG1 NUBPL NUDCD2 OTOP2 OTOP3 PAICS PCDH17 PDE10A PDE1C PDE3B PDF PDHB PDPK1 PFDN1 PFN2 PHACTR3 PHF2 PHF20L1 PHLPP2 PICALM PIH1D2 PIM1 PITHD1 PKDCC PLOD2 PLSCR1 PLXDC2 PMEPA1 PMPCB PNPLA7 PPAT PPFIA1 PPFIA2 PPP1CB PPP4R4 PPT1 PRKCE PRPH2 PSMA2 PSMC2 PSMD14 PSMD7 PSME3 PSMG3 PTGES3L PTP4A3 PTPN21 PTS PXK RAB38 RAC1 RAD54L RAE1 RALA RAMP2 RASSF9 RBKS RCAN3 RELN RHOQ RLIG1 RNASET2 RND2 RNF13 RPL11 RPL12 RPL27 RSPH9 RUNDC1 RUNDC3B SATB1 SDHD SEL1L SEMA3C SERTAD4 SETD5 SH3RF1 SHISA9 SLC25A40 SLC26A5 SLC26A8 SLC36A4 SLC4A10 SLC4A1AP SLC4A9 SLC67A1 SLC7A5 SLIT2 SNTB2 SNTG1 SNX29 SOCS5 SORBS2 SORCS2 SPATA7 SPG11 SPIRE2 SPO11 SRBD1 SRPK1 SSR3 ST3GAL1 STK32B STON2 STRN3 STX18 SUGCT SUPT7L SUSD3 SYPL1 SYTL2 TAB3 TAFA5 TANGO6 TARP TAS2R4 TAT TBC1D1 TBC1D22B TBC1D30 TBCC TBR1 TBX20 TBX5 TCF25 TERF2 TERF2IP TEX12 TFF2 THADA THBS1 TIMM21 TKT TM4SF18 TMC5 TMC7 TMED6 TMEM132C TMEM184A TMEM231 TMEM71 TMTC2 TMX3 TOLLIP TOX2 TRAPPC12 TRERF1 TSNARE1 TSPAN4 TSR3 TTC7A TTC7B TTC8 TUBB3 TYR UBE2E2 UBE2F UBE2I UBR2 UNC5C UQCRHL UROC1 USH1G USP33 UTP4 VAT1 VEGFA VIT VPS25 VPS41 VPS9D1 WARS1 WDR25 WWP2 WWTR1 YAE1 ZC3H14 ZFHX3 ZFP36L2 ZNF148 ZNF276 ZNF821 ZNFX1
Column: 12864_2024_10185_MOESM2_ESM.xlsx-Table_S4-Unnamed_1

Genes (24): ARL11 CAB39L COLEC12 GIP IGF2BP1 ITM2B KCNIP4 KPNA3 LAP3 LCORL LDB2 MEOX1 PHF11 PPARGC1A QDPR RB1 RCBTB2 RNASEH2B SETDB2 SLIT2 SPRYD7 TAPT1 WDFY2 YES1
Column: 12864_2024_10185_MOESM2_ESM.xlsx-Table_S7-Unnamed_14

Paper: PMC10956266
